Source: Rummagene, which extracts columns of genes from supplementary tables. Genes are given as human symbols even where the study used another organism, and not in the table's order.

Genes (13): CD24, CD8A, CD19, CD38, BLNK, CR2, TNFRSF13C, CD4, NCAM1, BTK, CD27, NOTCH2, TNFRSF13B
Column: Table_2.xlsx-Tabelle1-Supplementary_STable2
Caption: values are expressed as percent of total peripheral CD19+ B cells. Supporting Information Table **S2**  Monoclonal fluorophore conjugated antibodies for flow cytometry  Click here for additional data file

Genes (44): AIRE, C8A, AP3B1, CARD11, ADA, AICDA, CD3E, CD3G, CD27, C1S, ATM, C7, C6, C2, C1QB, CD3D, CD40LG, CD74, C1QC, C8B, CD70, USB1, CD247, CD19, CR2, BTK, CASP8, AK2, CD40, C4B, CD46, CASP10, C1QA, ADAM17, C4A, APOL1, C9, C5, BLNK, CD59, C3, BLM, CARD9, C1R
Column: Table_1.docx-0-ACTB
Caption: expert committee report and candidate genes was performed for the two index patients. (Table **S1**)  Primary immunodeficiency genes sequenced  Click here for additional data file

Genes (40): CYBA, CXCR4, FADD, IKBKB, HAX1, FAS, FERMT3, ELANE, IFNGR2, CD81, DOCK8, CFH, CD79B, GATA2, CTSC, IFNGR1, CD8A, CYBB, FOXN1, COLEC10, DKC1, ICOS, CSF2RA, CFP, G6PC3, IKBKG, FOXP3, FPR1, COLEC11, FCN3, GFI1, DCLRE1C, DNMT3B, CEBPE, COLEC12, IGLL1, CFD, CFI, FASLG, CIITA
Column: Table_1.docx-0-CD79A
Caption: expert committee report and candidate genes was performed for the two index patients. (Table **S1**)  Primary immunodeficiency genes sequenced  Click here for additional data file

Genes (42): MBL2, MCM4, MSH5, MASP1, IRAK4, LIG4, MRE11, MEFV, LRBA, NBN, IL10RA, ITCH, IRF8, IL36RN, MAGT1, IL1RN, IL12RB1, MS4A1, LIG1, IL10RB, IL17F, ITK, NCF1, LRRC8A, MSN, LYST, IL17RA, IL2RA, LPIN2, MASP2, IL10, IL2RG, ITGB2, NCF4, IRAK2, JAK3, LCK, ISG15, IL12B, NCF2, MVK, IL7R
Column: Table_1.docx-0-IKZF1
Caption: expert committee report and candidate genes was performed for the two index patients. (Table **S1**)  Primary immunodeficiency genes sequenced  Click here for additional data file

Genes (41): RAC2, RAG1, SERPING1, SBDS, SMARCAL1, RFX5, RNF168, SP110, PSTPIP1, RFXANK, PIGA, NHP2, SLC37A4, PIK3R1, NLRP3, NFKBIA, ORAI1, PRKCD, RFXAP, PTPRC, NLRP12, LAMTOR2, PLCG2, NOD2, NKX2-5, NOP10, RAG2, RHOH, STAT1, NRAS, PMS2, NHEJ1, SLC35C1, RPSA, PRF1, BLOC1S6, RAB27A, PRKDC, SH2D1A, PNP, SPINK5
Column: Table_1.docx-0-NEMO
Caption: expert committee report and candidate genes was performed for the two index patients. (Table **S1**)  Primary immunodeficiency genes sequenced  Click here for additional data file

Genes (32): TAP1, TICAM1, UNG, NCOR2, TAPBP, STAT5B, VPS13B, TNFRSF13C, UNC119, STXBP2, TERT, ZBTB24, TNFRSF1A, TBX1, TBK1, UNC13D, TAP2, TMC8, STAT5A, ZAP70, TNFRSF13B, TRAF3, UNC93B1, STX11, TMC6, WAS, TLR3, TYK2, WIPF1, STK4, TINF2, XIAP
Column: Table_1.docx-0-STAT3
Caption: expert committee report and candidate genes was performed for the two index patients. (Table **S1**)  Primary immunodeficiency genes sequenced  Click here for additional data file

Paper: PMC6305442
